Source: Rummagene, which extracts columns of genes from supplementary tables. Genes are given as human symbols even where the study used another organism, and not in the table's order.

Genes (72): ABCD1 ABCD2 ABCD3 ABCD4 ACAA1 ACAD11 ACAT1 ACBD5 ACOT1 ACOT2 ACOT4 ACOT8 ACOX1 ACOX2 ACOX3 ACSF3 ACSL1 ACSL3 ACSL4 ACSL5 ACSL6 ADH1A AGPS AGXT ALDH3A2 AMACR ATAD1 BAAT CAT CRAT CROT DAO DDO DECR2 DHRS4 DNAJC10 DNM1L ECH1 ECI2 EHHADH EPHX2 FAR1 FAR2 FIS1 FNDC5 GNPAT GRHPR GSTK1 HACL1 HAO1 HAO2 HMGCL HMGCLL1 HSD17B4 IDE IDH1 IDH2 IDI1 IDI2 ISOC1 LDHA LONP2 MDH1 MLYCD MPV17 MPV17L MPV17L2 MTARC2 MVK NOS2 NUDT12 NUDT19
Column: 6084589.f2.docx-0-Genes_Symbol
Caption: Table S1: total 73 peroxisome-related genes  Click here for additional data file

Genes (6): ABCD1 ACAT1 ACSL1 ACSL3 CAT LDHA
Column: 6084589.f5.docx-0-Gene
Caption: Table S4: drugs targeting signature genes  Click here for additional data file

Paper: PMC9346542
